Gene lists read by software from the paper's tables and supplementary files (Rummagene). Names were converted to human gene symbols, whatever the organism studied; row order is not kept.

Genes (1985): A2ML1, AACS, AASS, ABAT, ABCA1, ABCA12, ABCA13, ABCA8, ABCB5, ABCB9, ABCC12, ABHD15, ABHD5, ABRAXAS1, ABTB3, ACE, ACOT12, ACOX2, ACOXL, ACSF3, ACSM3, ACSM4, ACSM5, ACSS3, ACTA1, ACTL6B, ACTL8, ACTN2, ACTR3B, ACYP2, ADA, ADAM12, ADAM22, ADAMTS12, ADAMTS15, ADAMTS16, ADAMTS17, ADAMTS20, ADAMTS3, ADAMTS8, ADAMTSL1, ADAMTSL3, ADCY2, ADCY5, ADGRA1, ADGRB3, ADH1A, ADORA2A, ADRA1A, ADTRP, AEBP2, AFF2, AFG1L, AFG2A, AGAP1, AGBL1, AGBL4, AGL, AGMO, AGPAT4, AGPAT5, AHCTF1, AHCYL1, AIF1L, AIG1, AJAP1, AK4, AKAIN1, AKAP6, AKAP9, AKT3, ALCAM, ALDH1A2, ALDH1L1, ALG8, ALK, AMDHD1, AMMECR1, AMOT, AMPH, ANAPC5, ANGEL2, ANGPT1, ANK1, ANKFN1, ANKHD1, ANKRD26, ANKRD30A, ANKRD31, ANKRD34C, ANKRD44, ANKRD52, ANKS1B, ANKZF1, ANO1, ANO2, ANO3, ANO4, ANO6, ANTXRL, ANXA9, AOC1, AOPEP, AP2A2, AP3B2, AP4E1, AP4S1, APBA3, APEX2, APLNR, APOL3, APOO, ARAP2, ARB2A, ARG1, ARHGAP10, ARHGAP15, ARHGAP19, ARHGAP24, ARHGAP25, ARHGAP30, ARHGAP31, ARHGAP44, ARHGAP5, ARHGAP8, ARHGAP9, ARHGEF17, ARHGEF2, ARHGEF26, ARHGEF33, ARHGEF5, ARID1B, ARL1, ARL15, ARL4D, ARMCX5, ARPC4-TTLL3, ARRB1, ARSB, ARSF, ARSI, ARSJ, ASB2, ASB5, ASCC3, ASIC2, ASPHD2, ASTN1, ASTN2, ASXL3, ATAD2, ATAD2B, ATG10, ATM, ATOH8, ATP10A, ATP12A, ATP13A4, ATP1A4, ATP5MC2, ATP6V0E1, ATP6V1F, ATP6V1H, ATP8A2, ATP8B4, ATP9A, ATRN, ATXN1, ATXN3, ATXN7L3, AUTS2, B3GAT2, B3GLCT, B4GALT5, B4GALT6, BAALC, BABAM2, BACE2, BAMBI, BARX1, BARX2, BAZ2B, BBS9, BBX, BCAS1, BCAS3, BCAT1, BCKDHB, BCL11B, BCL2, BCL9, BCO1, BCR, BIN3, BLTP1, BLVRA, BMP6, BMPR1B, BPHL, BPI, BPTF, BRCA2, BRINP1, BRINP3, BRMS1L, BSN, BSX, BTBD1, BTBD10, BTBD16, BTNL8, BUB1, C10orf90, C11orf87, C12orf42, C12orf56, C14orf119, C19orf18, C1QTNF7, C1orf198, C1orf21, C20orf203, C4BPA, C5AR1, C5orf22, C6, C6orf118, C6orf58, C9orf85, CA3, CAB39, CACHD1, CACNA1A, CACNA1C, CACNA2D1, CACNA2D2, CACNA2D3, CACNB3, CACNG5, CADM1, CADM2, CADPS2, CALCB, CALCR, CALHM4, CALN1, CAMK4, CAMSAP3, CAND1, CAPN11, CAPS2, CASS4, CAST, CATSPERT, CAV2, CBFA2T2, CBFA2T3, CBLB, CBLL1, CC2D1A, CC2D2B, CCBE1, CCDC146, CCDC152, CCDC158, CCDC167, CCDC169-SOHLH2, CCDC178, CCDC180, CCDC191, CCDC198, CCDC3, CCDC39, CCDC59, CCDC60, CCDC73, CCDC85A, CCDC86, CCDC91, CCL25, CCM2L, CCN4, CCND2, CCNJL, CCNY, CCSER1, CCT7, CD163L1, CD247, CD300LB, CD320, CD47, CD84, CDA, CDC25C, CDC42BPG, CDC42SE2, CDH10, CDH12, CDH13, CDH17, CDH18, CDH23, CDH4, CDH6, CDH9, CDIN1, CDK13, CDK14, CDK18, CDK19, CDKAL1, CDYL, CECR2, CELA3A, CELF2, CELSR3, CEMIP, CENPO, CEP112, CEP128, CEP170, CEP85L, CERS3, CFAP221, CFAP299, CFAP410, CFAP45, CFAP91, CFH, CFTR, CGN, CHD9, CHIT1, CHL1, CHM, CHODL, CHRDL1, CHRM3, CHRNA7, CHST9, CHSY3, CIDEA, CITED1, CLASP1, CLASP2, CLCA2, CLDN16, CLIC2, CLIP1, CLK4, CLRN1, CLTC, CLVS1, CMBL, CMKLR2, CNBD1, CNBD2, CNGA1, CNGB3, CNNM2, CNOT10, CNTN1, CNTN4, CNTN5, CNTN6, CNTNAP2, CNTNAP3, CNTNAP3B, CNTNAP5, COA1, COBL, COCH, COL14A1, COL15A1, COL19A1, COL21A1, COL22A1, COL25A1, COL27A1, COL4A1, COL4A2, COL4A4, COL4A6, COL5A1, COLEC12, COLQ, COMMD10, COMMD9, COP1, CORO2B, CPA6, CPLANE1, CPM, CPNE4, CPNE7, CPNE8, CPOX, CPT1A, CPVL, CR1L, CRCP, CRISP1, CRPPA, CRTC2, CRYBB1, CRYL1, CSMD1, CSMD2, CSMD3, CSNK1G3, CSPP1, CSRNP3, CTBP2, CTDSPL2, CTH, CTIF, CTNNA1, CTNNA2, CTNNA3, CTNNBL1, CTNND2, CTSH, CTSS, CTTNBP2, CUL5, CUX1, CWC22, CWF19L2, CXCL10, CYFIP1, CYP11B2, CYP19A1, CYP2C18, CYP3A43, CYP7B1, CYSLTR1, DAB1, DACH1, DACH2, DAOA, DAZAP1, DBNL, DCAF4L2, DCBLD2, DCC, DCDC1, DCHS2, DCLK1, DDAH1, DDC, DDHD1, DDIAS, DDIT4L, DDO, DDR2, DDX24, DDX31, DDX41, DDX52, DDX60L, DECR2, DEFB107A, DENND2A, DENND3, DEPTOR, DERA, DGCR2, DGKB, DGKH, DHRS7C, DHTKD1, DHX29, DHX30, DHX38, DIAPH2, DIMT1, DIP2B, DIP2C, DIPK2A, DIS3, DIS3L2, DKK2, DKKL1, DLC1, DLEU7, DLG2, DLG4, DLGAP1, DLGAP2, DLGAP4, DLX3, DMD, DNAH11, DNAH14, DNAH17, DNAH3, DNAH5, DNAH6, DNAH7, DNAH9, DNAJC10, DNAL1, DNMT3B, DOCK2, DOCK9, DOK5, DOK6, DOP1B, DPF3, DPP10, DPP6, DPP7, DPPA2, DPPA4, DPYS, DPYSL3, DPYSL4, DRC9, DRICH1, DSCAM, DTNA, DUSP9, DYM, DYNC1I2, DZIP1L, EBAG9, EBF1, ECHDC3, ECPAS, EDEM2, EDIL3, EEF1A1, EEPD1, EFCAB3, EFCAB5, EFCAB6, EFR3B, EGFLAM, EGLN3, EHMT1, EIF2AK2, EIF2S3B, EIF3E, EIF4E3, EIF4G3, ELAPOR2, ELMO1, ELOVL7, ELP2, EMILIN3, EML4, EMSY, ENOX1, ENPEP, ENPP3, ENTHD1, ENTPD5, ENTPD7, ENTREP2, EPB41L1, EPB41L3, EPHA3, EPHA5, EPHA6, EPHA7, EPHA8, EPHB1, EPHX2, EPM2A, EPPK1, ERBB4, ERC1, ERC2, ERCC6L, ERG, ERH, ERI3, ERN2, ESRRG, ETNK1, ETV6, EVC2, EVI5, EVL, EXOC2, EXOC3, EXOC6B, EXOSC6, EXT1, EYA2, EYS, EZR, F10, F13A1, FAABTP, FADS2, FAF1, FAH, FAM117B, FAM135A, FAM135B, FAM13A, FAM13C, FAM149B1, FAM151B, FAM162A, FAM169A, FAM171A1, FAM171B, FAM174B, FAM177A1, FAM184A, FAM184B, FAM20A, FAM227B, FAM53B, FAM81A, FANCI, FAR2, FARP1, FARS2, FAT2, FAT3, FAT4, FBN1, FBN2, FBP1, FBP2, FBXL13, FBXL17, FBXL7, FBXO16, FBXW7, FCGBP, FCGR2B, FCMR, FCN2, FDXR, FER, FER1L6, FERRY3, FGD1, FGF12, FGF13, FGF14, FGF6, FHIT, FHL1, FHOD3, FIGLA, FILIP1, FILIP1L, FIP1L1, FIRRM, FIS1, FKBP6, FNBP1L, FNDC1, FNDC3A, FOCAD, FOLR3, FOXA1, FOXD4L5, FOXN3, FOXO1, FOXRED2, FREM2, FRMD4B, FRMD5, FRMD6, FRS2, FRY, FSCB, FSTL4, FSTL5, FTO, FUT8, FYTTD1, G6PD, GAB2, GAB3, GABBR2, GABRA5, GABRB2, GABRB3, GABRG1, GABRG2, GABRG3, GALNT13, GALNT17, GALNT8, GALNTL6, GARIN2, GAS6, GAS7, GATB, GDA, GFOD1, GFOD2, GFRA1, GHR, GLI2, GLIPR1L1, GLIPR1L2, GLIS1, GLP1R, GLRA3, GLRB, GLYATL1B, GNA11, GNAL, GNAO1, GNAQ, GNG11, GNGT1, GNPDA1, GNPDA2, GNPTAB, GOLIM4, GOLPH3L, GOPC, GPC3, GPC5, GPC6, GPN3, GPR139, GPR160, GPR26, GPR75-ASB3, GPR83, GPSM2, GRB10, GRB14, GRIA2, GRID2, GRIK1, GRIK2, GRIK3, GRIN2A, GRIN2B, GRIP1, GRM1, GRM3, GRM4, GRM7, GRM8, GRXCR1, GSDMD, GSK3B, GSTM5, GTF2F2, GTF3C1, GTF3C6, GTPBP10, GXYLT1, H3-3A, H6PD, HACL1, HAGH, HAX1, HCN1, HCRTR1, HDAC7, HDAC9, HDDC2, HECTD1, HECTD4, HECW1, HECW2, HELZ, HEPACAM2, HEXB, HFE, HGD, HHAT, HIBADH, HIBCH, HIVEP3, HLA-DRB1, HMCN1, HMG20A, HMGA1, HMGN1, HMGN5, HNF4G, HOMER2, HOOK2, HORMAD1, HPSE2, HRH4, HRNR, HS3ST2, HS3ST4, HS6ST1, HS6ST3, HSD17B11, HSD17B3, HSD3B1, HSPA14, HTR2C, HTR4, HUNK, HVCN1, IDNK, IER3IP1, IGFBP2, IGSF11, IGSF21, IL16, IL17RE, IL1R1, IL1RAP, IL1RAPL1, IL1RAPL2, ILDR1, IMMP2L, IMPA1, INMT, INPP4B, INPP5A, INSYN2A, INSYN2B, INTS3, INVS, IPPK, IQCB1, IQGAP2, IQSEC3, IREB2, ISG20, ITGA4, ITGB5, ITGBL1, ITIH1, ITPR1, ITPR2, ITPRID1, ITSN2, IVD, JADE3, JAKMIP1, JAM2, JAZF1, JPH2, JPT1, JTB, KALRN, KATNAL1, KCNA1, KCNAB2, KCNC2, KCND2, KCNE3, KCNF1, KCNH1, KCNH5, KCNH8, KCNIP1, KCNIP4, KCNJ14, KCNJ3, KCNK1, KCNK10, KCNK13, KCNQ3, KCNS3, KCTD16, KCTD8, KDM7A, KHDRBS2, KIAA0319L, KIAA0825, KIAA1143, KIF13A, KIF15, KIF19, KIF1B, KIF26B, KIF5A, KIF9, KIFC3, KIRREL3, KIT, KLHL1, KLHL28, KLHL32, KLHL36, KLKB1, KMT2C, KREMEN1, KRT1, KRT40, KRT6B, KRT77, KRT82, KRTAP13-3, KSR1, KSR2, L3MBTL4, LAMA1, LAMA2, LAMA3, LARGE1, LARP4B, LATS2, LCE1A, LCE1B, LCE2A, LCE2B, LCE3B, LCE6A, LCN12, LCN9, LCP1, LCP2, LDAH, LDB2, LELP1, LEMD3, LEPR, LGR5, LGSN, LHFPL3, LHFPL5, LIMCH1, LIMK2, LIN28B, LIN7A, LINGO2, LIPC, LIPI, LIPN, LMF1, LMTK1, LMX1A, LNP1, LNPK, LOXL2, LPAR1, LPIN3, LPO, LPP, LRBA, LRFN2, LRIG3, LRMDA, LRP1, LRP1B, LRRC27, LRRC4C, LRRC66, LRRC69, LRRC7, LRRC8D, LRRC9, LRRK2, LRRN4, LRRTM4, LSAMP, LSM14B, LSR, LTBP1, LTV1, LUZP2, LY96, LYPD6B, MAB21L3, MACROD2, MAGEB10, MAGEE1, MAGEL2, MAGI1, MAGI2, MAGI3, MAML1, MAMLD1, MAP3K7, MAP4K1, MAPK10, MAPK9, MAST4, MBD5, MBOAT2, MCC, MCCC2, MCM7, MCM9, MCRIP1, MCUB, MDFIC, MDGA2, MED29, MEGF11, MEGF8, MEI1, MEIS1, MELK, MEOX2, MERTK, METTL16, METTL25, MGAT4C, MGAT5, MGAT5B, MGLL, MGMT, MIA2, MICAL1, MICALL1, MICU1, MID1, MINDY1, MINDY4, MINK1, MIPOL1, MITF, MKRN3, MLLT1, MMACHC, MMP16, MND1, MPDZ, MRAS, MROH2A, MROH9, MRPS18C, MRPS22, MRTFB, MSH3, MSL3B, MSR1, MTCH2, MTERF1, MTFMT, MTMR12, MTNR1B, MTRF1, MTUS2, MUC16, MUC19, MUC20, MUCL1, MXRA8, MYCT1, MYH11, MYH16, MYH4, MYH7B, MYLK, MYO10, MYO16, MYO18A, MYO18B, MYO1D, MYO1F, MYO3A, MYO3B, MYO5B, MYO9A, MYOF, MYPN, MYRFL, MYT1L, NAA60, NAALADL2, NAIP, NALCN, NALF1, NAV1, NAV2, NBAS, NBEA, NBEAL2, NBPF15, NCALD, NCAM2, NCF2, NCKAP5, NCOA1, NCOA2, NDST3, NDUFA13, NDUFAF6, NDUFB9, NDUFC2-KCTD14, NEB, NEBL, NECAB1, NECTIN3, NEGR1, NEK10, NEK11, NELL1, NELL2, NEUROD1, NEUROD4, NEXMIF, NF2, NFAT5, NFATC2, NFIA, NFIC, NGEF, NHSL1, NID1, NIM1K, NIPA2, NIPBL, NKAIN2, NKAIN3, NKD1, NKX2-5, NLGN1, NLGN4X, NLRP3, NME8, NMNAT2, NMRK1, NMUR2, NNMT, NOG, NOL10, NOX4, NPAS3, NPAT, NPFFR2, NPHP3, NPIPA5, NPIPB15, NPTN, NPW, NR1I3, NR4A3, NRARP, NRCAM, NREP, NRG3, NRXN1, NRXN2, NRXN3, NT5C3A, NT5DC1, NTF3, NTM, NTMT1, NTMT2, NTNG2, NUBP2, NUBPL, NUDT9, NXPH4, NYNRIN, OBSCN, ODAD2, OLA1, OLFM2, OLFM3, OLIG2, OPA3, OPCML, OR10AD1, OR10G4, OR4C13, OR4C6, OR4K1, OR51E2, OR51S1, OR51V1, OR56A3, OR5AU1, OR6K6, ORC5, OSBPL6, OSGIN2, OSTN, OTOP1, OTUD5, OTUD7A, OTX1, OXCT1, OXR1, P2RX1, PACRG, PACS2, PADI4, PAFAH1B1, PAK5, PALM2AKAP2, PALMD, PAM, PAPPA, PAPPA2, PAQR8, PARD3, PARD3B, PARD6B, PARP15, PASD1, PATJ, PC, PCBP3, PCDH11X, PCDH15, PCDH9, PCDHA1, PCDHAC2, PCGF3, PCGF6, PCLO, PCNA, PCNX2, PCSK1, PDE10A, PDE11A, PDE1A, PDE1C, PDE4A, PDE4D, PDE4DIP, PDE9A, PDGFA, PDGFD, PDK1, PDZD2, PDZD8, PDZRN4, PEBP4, PELI2, PEMT, PEX26, PEX39, PFAS, PGLYRP3, PGLYRP4, PHACTR1, PHACTR2, PHACTR3, PHF11, PHF20, PHF21A, PHF21B, PHKB, PHKG2, PHLDB3, PHLPP1, PIBF1, PID1, PIEZO2, PIGL, PIGN, PIGQ, PIGX, PIK3C2G, PIK3CB, PIK3R4, PIP5K1A, PITPNC1, PKN1, PLA2G4C, PLAAT4, PLAT, PLB1, PLCB1, PLCB2, PLCE1, PLCL1, PLCXD3, PLEKHA3, PLEKHA7, PLEKHA8, PLEKHG4B, PLPPR1, PLPPR4, PLXDC2, PLXNA3, PLXNB1, PMF1-BGLAP, PMFBP1, PML, PNLIP, PNPLA2, PNPLA6, POFUT2, POLD3, POLR2B, POLR2C, POLR2J2, POLR3E, POPDC3, POSTN, POU2F2, POU6F2, PPARG, PPFIA1, PPFIA2, PPFIBP1, PPFIBP2, PPIB, PPIE, PPM1A, PPM1B, PPM1D, PPM1E, PPM1H, PPP1R12A, PPP1R12B, PPP1R21, PPP2R2A, PPP2R2C, PPP2R5E, PPP4R4, PPP6C, PRAMEF1, PRDM5, PRDM6, PRDM9, PREX1, PREX2, PRICKLE1, PRICKLE2, PRIM2, PRKCA, PRKCB, PRKCE, PRKD1, PRKG1, PRKN, PRLR, PRMT8, PRMT9, PRP4K, PRR4, PRR5L, PRSS35, PRTG, PSD3, PSEN1, PSMA1, PSMD5, PSPC1, PTCD2, PTGER3, PTH2R, PTK2, PTMS, PTP4A1, PTPN9, PTPRD, PTPRK, PTPRM, PTPRN2, PTPRQ, PTPRR, PTPRT, PTPRZ1, PURG, PUS10, PXDNL, PYGM, PYGO1, PYHIN1, PZP, QRFPR, QTGAL, R3HDM2, RAB28, RAB38, RAB3GAP2, RAB40C, RABGAP1L, RABL2B, RAD23B, RAD51B, RAD52, RAD54L2, RAI14, RALGAPA1, RALGPS1, RALYL, RANBP17, RARB, RARS1, RASA2, RASA3, RASGEF1C, RASGRP3, RAVER2, RB1, RBBP7, RBFOX1, RBFOX3, RBM19, RBM42, RBPJL, RC3H2, RCC1L, RCL1, RCN1, RDH11, REEP1, REG1B, RELCH, RELL1, RELN, RERE, RERGL, REV3L, RFX3, RFX4, RGCC, RGMA, RGPD2, RGS13, RGS21, RGS22, RGS6, RGS7, RHPN2, RIMS2, RIN3, RIOX2, RIT2, RMI2, RNASE11, RNF121, RNF122, RNF13, RNF130, RNF150, RNF180, RNF19A, RNF213, RNF220, RNF43, ROBO1, ROBO2, ROBO3, ROCK2, ROR2, RORA, RORB, RPH3AL, RPL39L, RPN1, RPS6KA1, RPS6KA2, RPTOR, RRBP1, RRM1, RSPH3, RSPH9, RSPO2, RSPO3, RSRC1, RUBCNL, RUFY3, RUNDC3B, RUNX1, RUNX3, RUVBL2, RYR2, RYR3, SAA2, SACS, SALL3, SAMD3, SAMD4A, SAMD9L, SAMHD1, SASH1, SAXO1, SAXO2, SAXO6, SBF2, SCAF4, SCGB1C1, SCIN, SCN3B, SCN5A, SCRN1, SCUBE1, SDHC, SDK1, SEC23A, SECISBP2L, SEMA3A, SEMA3D, SEMA3E, SEMA5A, SEMA6D, SERINC5, SERPINA11, SERPINA6, SERPINA9, SERPINB11, SETD7, SEZ6, SEZ6L, SFI1, SGCD, SGCZ, SGK3, SGMS1, SGO2, SH3GL1, SH3GL2, SH3GL3, SH3RF3, SHANK2, SHISA6, SHISA7, SHPRH, SIGLEC11, SIGLEC16, SIL1, SIPA1L1, SKAP1, SLAMF8, SLAMF9, SLC10A7, SLC12A5, SLC13A3, SLC15A5, SLC16A1, SLC16A10, SLC17A3, SLC17A5, SLC17A6, SLC1A3, SLC20A1, SLC22A10, SLC22A13, SLC22A14, SLC22A15, SLC22A23, SLC22A6, SLC23A2, SLC24A2, SLC24A4, SLC25A21, SLC25A26, SLC26A4, SLC26A7, SLC27A2, SLC27A4, SLC27A6, SLC29A1, SLC29A4, SLC2A10, SLC2A13, SLC2A9, SLC30A1, SLC30A10, SLC30A9, SLC32A1, SLC35B3, SLC35E2B, SLC35F3, SLC35F4, SLC36A1, SLC41A3, SLC43A2, SLC4A4, SLC4A8, SLC5A4, SLC61A1, SLC7A7, SLC8A1, SLC9A1, SLC9A3, SLC9A6, SLC9A9, SLC9B1, SLC9C1, SLCO1A2, SLCO1B3, SLCO1C1, SLCO6A1, SLIT1, SLIT2, SLIT3, SMAD3, SMAP1, SMARCAL1, SMARCC2, SMC1B, SMC2, SMC6, SMCO4, SMIM14, SMIM17, SMIM43, SMOC2, SMOX, SMR3A, SMYD1, SMYD3, SNRNP27, SNRPN, SNTG1, SNTG2, SNX24, SNX27, SNX29, SNX30, SNX5, SOBP, SOCS6, SORCS1, SORCS3, SOX5, SOX6, SP4, SP8, SPAG1, SPAG16, SPATA1, SPATA13, SPATA22, SPATA31F3, SPATA6, SPATS2L, SPDYA, SPECC1, SPEF2, SPHKAP, SPIDR, SPINK5, SPMIP2, SPMIP7, SPOCK1, SPOCK3, SPON1, SPOUT1, SPPL2C, SPRR2A, SPRR3, SPSB4, SPTAN1, SPTBN1, SRGAP1, SRGAP2B, SRGAP3, SRPK1, SRRM4, SS18, SSBP2, SSPN, SSTR1, SSTR2, ST18, ST8SIA1, ST8SIA5, STAB2, STAG1, STARD13, STAU1, STAU2, STEAP1B, STIM1, STIM2, STK26, STK3, STK32B, STK39, STMN2, STON1-GTF2A1L, STON2, STPG2, STRBP, STX17, STXBP5L, STXBP6, SUB1, SUCLG2, SUGCT, SULF1, SULT1E1, SUMF1, SV2B, SV2C, SVIL, SWT1, SYCP2, SYN2, SYN3, SYNDIG1, SYNDIG1L, SYNE1, SYNE2, SYNJ1, SYNPR, SYT16, SYTL4, TAAR5, TAB3, TACR3, TAF4, TAFA1, TAFA2, TAFA5, TANC1, TANC2, TANGO2, TASP1, TBC1D19, TBC1D22A, TBC1D32, TBC1D5, TBCK, TBL1X, TBL1XR1, TBX18, TBX5, TC2N, TCF15, TCF3, TCF4, TCF7L2, TCP10L, TDRD10, TDRD5, TEAD1, TEC, TECPR2, TENM1, TENM2, TENM4, TENT5A, TERT, TESPA1, TEX101, TEX36, TEX55, TF, TFEC, TGFA, TGFB3, TGIF2, TGIF2LX, THEMIS, THRB, THSD4, THSD7A, THSD7B, TIAM1, TIAM2, TIE1, TIMD4, TIMP2, TJP1, TK1, TLL1, TM4SF20, TMEFF2, TMEM108, TMEM116, TMEM117, TMEM132B, TMEM132D, TMEM161A, TMEM163, TMEM164, TMEM178B, TMEM229B, TMEM232, TMEM45A, TMEM74, TMOD2, TMPRSS11D, TMPRSS6, TMT1A, TMTC1, TMTC2, TMX1, TMX4, TNFAIP6, TNFRSF13B, TNFRSF19, TNFRSF1A, TNFSF11, TNIP3, TNR, TNRC18, TOM1, TOX, TOX2, TPH2, TPK1, TPR, TPTE, TRAF3, TRAF5, TRAPPC10, TRAPPC11, TRAPPC8, TRAPPC9, TRAT1, TRDN, TRHDE, TRIM16, TRIM42, TRIM49, TRIM67, TRIO, TRNT1, TRPC6, TRPM1, TRPM3, TRPM6, TRPM8, TRPS1, TRPV4, TSGA13, TSHR, TSHZ2, TSPAN11, TSPAN2, TSPAN8, TSPEAR, TTC28, TTC33, TTC34, TTC39B, TTC6, TTLL12, TTLL9, TUBA8, TUFT1, TUNAR, TYMS, TYR, TYW1, TYW1B, UBA6, UBAC1, UBE3A, UBN1, UBR1, UBR3, UGGT1, UIMC1, ULK2, ULK4, UMAD1, UNC13B, UNC5C, UNC5D, UNC79, UPP2, UQCC1, URB1, USF3, USH2A, USP17L11, USP26, USP28, USP29, USP32, USP35, USP36, USP37, USP6, UST, UTP15, UTRN, VAV3, VEGFC, VKORC1, VPS13B, VPS13C, VPS13D, VPS35L, VPS54, VSTM2L, VWA2, VWA3A, VWA5A, VWC2, VWF, WARS1, WASF1, WASF3, WBP2, WDR25, WDR27, WDR35, WDR7, WDR70, WDR93, WDTC1, WFDC10B, WFDC11, WHRN, WIPF3, WNK1, WNT3A, WSCD1, WSCD2, WWOX, WWP1, WWP2, XIRP2, XKR4, XKR9, XPOT, XXYLT1, XYLT1, YEATS4, YJU2B, YPEL2, YTHDC2, YWHAZ, ZBTB16, ZBTB20, ZBTB35, ZC3H3, ZC3H7B, ZCWPW2, ZDHHC20, ZDHHC22, ZDHHC8, ZFAT, ZFHX3, ZFHX4, ZFP64, ZFPM2, ZFR, ZFYVE16, ZHX1, ZHX2, ZKSCAN7, ZMYM1, ZMYND8, ZNF148, ZNF169, ZNF257, ZNF263, ZNF273, ZNF280D, ZNF286A, ZNF354C, ZNF385D, ZNF407, ZNF443, ZNF454, ZNF462, ZNF471, ZNF493, ZNF521, ZNF541, ZNF559, ZNF565, ZNF595, ZNF608, ZNF613, ZNF618, ZNF624, ZNF667, ZNF674, ZNF684, ZNF705G, ZNF706, ZNF716, ZNF727, ZNF730, ZNF766, ZNF777, ZNF799, ZNF804B, ZNF850, ZNF878, ZNG1A, ZNG1B, ZP4, ZPBP, ZRANB3, ZSCAN18, ZSCAN22, ZSCAN29, ZSCAN5A, ZSWIM6, ZSWIM9, ZZEF1
Column: 41419_2025_7601_MOESM9_ESM.xlsx-H3122-AR_somatic_filtered_PASS-version_2_4; 41419_2025_7601_MOESM9_ESM.xlsx-H3122-AR_somatic_filtered_PASS-Unnamed_60

Paper: PMC12000322 (part 1 of 2)
